Paper: PMC11794490
Gene lists read by software from the paper's tables and supplementary files (Rummagene). Names were converted to human gene symbols, whatever the organism studied; row order is not kept.

Column: DataSheet1.docx-0-GENES
Genes (172): NECTIN2 CCL15 HLA-DRA CTLA4 IL4 IL10 CD27 CD48 CCL28 IL2RA IL6 CD28 CCR9 BTN3A1 HLA-DMA CD80 CXCL2 TMIGD2 CCR8 HLA-DOA CCR10 CCL27 CD96 CXCL10 IL12A ICOSLG TNFSF18 TNFRSF4 VEGFA RAET1E CCR1 TNFSF4 IL2 TNFRSF8 CD160 SELP CXCL3 CCL16 TNFSF14 CCL1 CCL4 CCR7 CXCL17 TGFBR1 CD40LG CCL22 CD276 CXCR5 STING1 TNFRSF9 CCL5 PRF1 HLA-A EDNRB TNFSF13 TAP1 IFNG HLA-E TNFRSF14 TNFRSF25 LGALS9 CCL26 CXCR3 PVR CCL23 CXCL9 CCL17 CCR2 CXCR2 IDO1 IFNA2 TNFRSF13B CXCL13 KLRC1 KIR2DL3 CCL19 PDCD1 XCL1 IL6R CXCL8 NT5E HMGB1 HLA-DQA1 KDR CCR3 HLA-C CXCL1 HAVCR2 CX3CR1 CCL21 TAPBP HLA-DPA1 LTA TNFSF15 IL1A IFNA1 CCL7 TNFRSF18 HLA-B CCL2 HLA-DOB VSIR CSF1R CXCL11 CD274 CCL18 IL1B TIGIT CCL13 CCL20 TNFSF13B KIR2DL1 CCL8 CX3CL1 HLA-DQA2 MICB TNFSF9 CCL11 TGFB1 HLA-G ICAM1 CD40 PDCD1LG2 GZMA IL13 CCR5 CXCL12 BTLA TNFRSF17 TNF CD244 ULBP1 CXCR1 ARG1 IL10RB CCL24 CCR4 ICOS CXCL6 VEGFB CCL14 CCL3 CCL25 CD86 BTNL2 ENTPD1 KLRK1 TNFRSF13C HLA-DQB1 HLA-DPB1 HLA-DMB CXCR6 HLA-DRB1 HHLA2 XCR1 CD70 ADORA2A CXCL16 BTN3A2 TLR4 CXCR4 ITGB2 HLA-F CXCL5 SLAMF7 XCL2 CCR6 LAG3 VTCN1 B2M CXCL14 TAP2

Column: DataSheet1.docx-1-Unnamed_0
Genes (44): PDCD1 VEGFA CXCR5 CCL22 CXCL12 TGFB1 CCR2 CCL19 CD276 BTNL2 CCL21 CD48 CD28 PRF1 CXCL16 CCL4 TNFRSF13B CCR6 TNFRSF17 LTA XCR1 CXCR6 CCL2 BTLA KLRC1 TNFSF13 TMIGD2 CCL14 IL13 CXCR4 KLRK1 CD40LG CTLA4 CCL5 TNFSF4 NT5E ULBP1 ICOS IL6 IL10RB XCL2 CD27 ADORA2A SELP
